Gene lists read by software from the paper's tables and supplementary files (Rummagene). Names were converted to human gene symbols, whatever the organism studied; row order is not kept.

Genes (7): ATP6V0E1, CTSB, CTSD, CTSL, GAPDH, GBA1, MCOLN1
Column: LSA-2021-01276.nxml--Gene_symbol
Caption: bp size (data not shown). For the primer sequences used in this study, see **Table 2**  DNA sequences of RT-qPCR primers (Mus musculus) as they were ordered from Sigma-AldrichATP6V0E1CTSBCTSDCTSLGAPDHGBAMCOLN1

Paper: PMC9108631
